Paper: PMC4920706
Gene lists read by software from the paper's tables and supplementary files (Rummagene). Names were converted to human gene symbols, whatever the organism studied; row order is not kept.

Column: MOL2-10-850-s002.xls-Sheet1-Genes_to_which_ERa_was_bound_within_25kB_of_the_TSS_that_were_transcriptionally_active_and_which_were_hits_in_a_genome-scale_shRNA_screen
Caption: Supplementary data  Click here for additional data file
Genes (167): TBX6, UNC13B, MRPS33, MS4A7, MIB2, CST3, ACAA1, RHBDD1, ZNF700, SEC24A, PHB1, PSMA1, TOPBP1, TOX3, BLOC1S1, PRKAR2B, PDE6A, PRPF19, MTCH1, SF3B2, PLCD3, EIF4A3, CD2AP, FGD6, BACE1, CLK3, SUCLG1, DYNC1H1, CTNNBIP1, SP3, EIF3A, TAF7, HEG1, RPL39, TKT, KBTBD2, C11orf24, BCCIP, KCTD5, METTL9, EXOSC9, DNAJA4, TOMM40, RFXAP, FGF13, SRRM1, IMMT, TJP3, TM4SF1, TSG101, INTS4, KIF11, BAZ1B, COG1, DDX55, EIF3B, TESMIN, CES1, EEIG1, CDR2, NOL3, MRFAP1L1, COG2, MED26, ENPP1, CDK6, ABCF1, BCL2, MRPS18A, MYOF, RPS23, SRA1, CYFIP1, SHCBP1, SPINK4, GSTO1, ZBTB40, CPEB2, CLIC4, DTNA, TRIM2, XRRA1, DDX41, FBXL4, KLHDC8B, WDFY3, SEC24B, RAD9A, FMO5, USP10, LRRC56, MTMR11, USP9X, ITSN1, CTSZ, MRFAP1, RPS27A, ZNF107, MOCS2, ITGB5, MICB, ITCH, TRAK1, RNF130, ANKRD26, C1GALT1C1, NDUFS2, AIF1L, NAV2, CS, CXADR, EFS, SIN3A, CCDC86, RTL10, ABCC8, LDB1, YKT6, BPNT2, RPL10, TDO2, CTNND1, RFK, FOXA1, PKIB, RPS16, THAP3, ST13, SCO2, LTO1, LSM4, TRAK2, ERRFI1, CAST, RPL3, NEK9, RPS3, KLHL13, STAMBPL1, TRAF3IP2, CD276, RBM39, SRBD1, ABCC12, ST6GALNAC6, B3GNT2, FGD3, FNBP1L, ZBTB34, PAFAH1B1, PAF1, ISCA1, CLCN3, PHB2, CYP4Z1, BANP, GLT8D1, GDF9, PACSIN2, WIPI1, MKLN1, CATSPERB, NXT1, SLC6A6, LGALS1, PHF8, POLR2J

Column: MOL2-10-850.nxml--Gene_symbol
Caption: expression following knock‐down of WHSC1L1, including ESR1, ERBB3, ERBB4, CD44, CD24, MYB, and others (**Table 1**)  Changes in expression of select genes following knock‐down of WHSC1L1MYCNESR1CXCR4ID2RETMYBCD24ALDH2ERBB3ERBB4
Genes (10): RET, CXCR4, MYB, ERBB4, CD24, ALDH2, MYCN, ID2, ERBB3, ESR1
